Paper: PMC4116533
Source: Rummagene, which extracts columns of genes from supplementary tables. Genes are given as human symbols even where the study used another organism, and not in the table's order.

Column: oncotarget-05-3944-s001.xlsx-DMRs-Supplemental_Table_2_Differential_expressed_genes_upon_nc886_knockdown
Caption: genes were significantly increased and decreased respectively (cutoff = 1.5 fold, Fig 5A and **Table S2**)
Genes (349): AASDH, ABLIM1, ACSL5, ADD1, ADD3, ADM, AEN, AFG2B, AGAP1, AIG1, ALOXE3, ANKRD24, ANKRD34A, APBB3, APOLD1, ARC, ARFIP1, ARHGAP18, ARHGAP44, ARID5B, ARRDC3, ASB1, ATF3, ATF5, ATP1A1, ATP9A, ATRIP, ATXN1, AXL, BCL2L1, BCS1L, BEST1, BRD2, BRF2, C2CD4B, CAND1, CARD9, CBLN3, CCDC106, CCDC80, CCDC85B, CCDC91, CCL5, CCNL1, CD163L1, CD68, CDC42EP1, CDC42EP2, CDK7, CDKN1A, CDR2L, CDV3, CEBPA, CEBPD, CELSR3, CEP57, CHM, CITED2, CLASRP, CLK3, COBL, COLEC11, COMMD1, CRACD, CSRNP1, CTDSPL, CXCL10, CXCL11, CYFIP1, DAGLB, DBP, DDIT3, DDX55, DEFB103B, DHRS2, DHX34, DKK1, DLGAP4, DNAJB2, DPH5, DPYSL2, DRAP1, DUSP1, DUSP28, DUSP6, E4F1, EDAR, EDN1, EED, EID3, EIF2B2, ELOB, EMC9, ENO3, ETNK1, ETS1, ETV6, EXT1, FARS2, FBXO46, FBXO8, FCGRT, FGFR3, FIBP, FKBP4, FLAD1, FLOT1, FOS, FOSB, FOSL1, FOXD4, FOXD4L1, FYTTD1, GADD45A, GADD45B, GALR2, GARNL3, GBP5, GCAT, GCDH, GLDC, GNPAT, GPR137, GRB10, H2AJ, H2BC5, H4C12, H4C14, H4C15, HCFC2, HECA, HES4, HES6, HPGD, HSPA1B, HSPB8, IAH1, ICAM3, ID2, IER2, IFIT2, IFNB1, IFNL1, IGFBP5, INTS12, INTS6, IPO9, IQCC, IQCN, IRF1, ITGA6, KAZALD1, KCTD11, KIF27, KLF10, KLF4, KLF6, KLHL24, KRT80, KRTAP2-1, KRTAP3-1, LCAT, LCLAT1, LEP, LIME1, LINS1, LIPT1, LMO2, LPP, LPXN, LRIG1, LRSAM1, MACROH2A1, MANBA, MAOB, MAP4K1, MBNL2, MDM2, MEPCE, MSI2, MTHFD1L, MTHFD2, MX1, MYC, MYH3, MYL5, MYLIP, MYO1D, NAA10, NAA16, NABP1, NANOS3, NBPF20, NEURL3, NFKB2, NFKBIA, NFKBIE, NFKBIZ, NKD1, NMT2, NOCT, NOP2, NOP56, NRP1, NSL1, NTRK1, NUP153, NXF1, OSGIN1, OSTM1, PARP3, PBX2, PCCA, PCK2, PDCD6IP, PER2, PIR, PITPNC1, PLA2G4C, PLD6, PMAIP1, POC1B, POLR2L, POMT1, PPP1R15A, PPP2R5E, PRKAB1, PSAT1, PTK2, PTK7, PTPN14, PTPRK, RAB2A, RABGGTB, RASGRP3, RGL1, RGS20, RND3, RNF126, RNF128, RP9, RPL13, RRP7A, RRP8, S100A2, S100A3, S100P, SAFB2, SCO2, SDSL, SEL1L3, SENP5, SERTAD1, SERTAD2, SGPL1, SH2B3, SIX5, SKA2, SLC25A24, SLC25A25, SLC30A1, SLC35A3, SLC38A2, SLC3A2, SLC44A3, SLC6A9, SMYD3, SNAPC4, SNTB1, SOCS2, SOX15, SPRY4, SRSF8, STAG2, STAU1, STAU2, STK16, STK38, STXBP5, SULT1A4, TAF1D, TANC1, TBC1D2, TENT5A, TENT5B, TFAP2A, THUMPD2, TIAM2, TIGD5, TIMP2, TM7SF3, TMEM107, TNFAIP3, TP53TG3, TRAK1, TRMT1, TSEN15, TSSC4, TTC13, TTC32, TUFT1, TUT1, TYSND1, UBE2Q2, UBFD1, UFSP1, UPP1, USP48, USP6NL, UTP23, VARS1, VARS2, VCF1, VEZT, VGF, VSTM1, VWA8, WASHC1, WASHC3, WDR74, WHAMM, YAF2, ZBTB17, ZBTB43, ZBTB48, ZC2HC1C, ZC3H12A, ZC3HAV1, ZDHHC11, ZFAND2A, ZFP30, ZFP36, ZMYM5, ZNF195, ZNF20, ZNF296, ZNF443, ZNF503, ZNF555, ZNF556, ZNF558, ZNF571, ZNF583, ZNF585A, ZNF593, ZNF689, ZNF783, ZNF79, ZP3
